Paper: PMC8070957
Gene lists read by software from the paper's tables and supplementary files (Rummagene). Names were converted to human gene symbols, whatever the organism studied; row order is not kept.

Column: metabolites-11-00240.nxml--Gene
Caption: genes consisting of 128 transcripts (Figure 3b), with 28 genes mapping onto metabolic pathways (**Table 4**)  Differentially expressed genes mapping onto metabolic pathwaysATP1A1AURKABUB1BUB1BCDC25CCTPS1CYP1B1DDAH1DHFRDUSP6FADS3FMO3GUCY1B3NDST3NDUFB2P4HA1PLPP3PTGDSRFC5SAT1TGFBR2TRMUTYMSUBE2CUBE2TWHSC1
Genes (26): NSD2, BUB1, RFC5, NDST3, GUCY1B1, FMO3, CTPS1, TRMU, CDC25C, TYMS, PTGDS, DHFR, BUB1B, DDAH1, UBE2T, P4HA1, AURKA, CYP1B1, NDUFB2, ATP1A1, SAT1, TGFBR2, DUSP6, PLPP3, UBE2C, FADS3
